Gene lists read by software from the paper's tables and supplementary files (Rummagene). Names were converted to human gene symbols, whatever the organism studied; row order is not kept.

Genes (17): ARSD PKDREJ EPPK1 ARHGAP22 H6PD MUC4 FLG ATP10B LRFN5 TXNDC16 ASB12 RBP3 FAM227A MOB3A FCGBP SCN10A WDR45
Column: HUMU-40-1063-s002.xlsx-Sheet1-SYMBOL
Caption: Supporting information  Click here for additional data file

Paper: PMC6773220
